Gene lists read by software from the paper's tables and supplementary files (Rummagene). Names were converted to human gene symbols, whatever the organism studied; row order is not kept.

Genes (11): ACKR2 C2 C3 C4A C5 C6 CENPX DIO2 MAB21L3 TWF1 UBA7
Column: v1.xml-Table_4-Abb

Paper: PMC13737491
